Source: Rummagene, which extracts columns of genes from supplementary tables. Genes are given as human symbols even where the study used another organism, and not in the table's order.

Genes (13): ACLY, ACOX1, ALDH3A2, APOA1, APOB, APOE, CD36, ECH1, EHHADH, FASN, GAPDH, MMP12, SREBF1
Column: 13058_2025_Article_2135.nxml-Table_1-Gene_name

Paper: PMC12715930
